Paper: PMC6113217
Gene lists read by software from the paper's tables and supplementary files (Rummagene). Names were converted to human gene symbols, whatever the organism studied; row order is not kept.

Column: 41598_2018_Article_31110.nxml--Symbol
Caption: To predict new PCOS candidate genes, we took the **3**  Top 25 Predicted PCOS GenesCTNNB1THBS1IFNGSMAD3WNT5AEGFRHIF1ASRCENGNOGSIRT1PTENSHHCAV1SMAD4GREM1BMP10GDF5FGAGATA3TGFBR3JAK2LYNNOTCH1LGALS9
Genes (25): BMP10, CAV1, CTNNB1, EGFR, ENG, FGA, GATA3, GDF5, GREM1, HIF1A, IFNG, JAK2, LGALS9, LYN, NOG, NOTCH1, PTEN, SHH, SIRT1, SMAD3, SMAD4, SRC, TGFBR3, THBS1, WNT5A

Column: 41598_2018_31110_MOESM4_ESM.xlsx-Supp4-Supp3_Literature_supports_14_of_the_top_50_predicted_PCOS_genes
Caption: Dataset 3
Genes (14): CTNNB1, EGFR, ENG, FOXO1, IFNG, INHBC, NFKB1, PRKCZ, PTEN, SIRT1, SMAD3, TGFBR3, THBS1, WNT5A

Column: 41598_2018_31110_MOESM3_ESM.xlsx-supp3-Unnamed_1
Caption: Dataset 2
Genes (233): A2M, ABL1, ACE2, ACVR1B, ACVRL1, ADAM17, ADAM8, ADORA2A, AGTR2, ANGPT1, ANXA1, APOA2, APOA5, APOC2, APP, ARRB2, ATP2B4, BAD, BCL6, BDKRB1, BMP10, C5, CALCRL, CALM1, CALR, CASP8, CAV1, CAV3, CCL19, CCL3, CCL5, CCN2, CCN5, CCND1, CCR2, CD38, CD44, CD74, CDKN1A, CEACAM1, CEBPA, CEBPB, CETP, CFH, CHRDL2, CITED1, CLU, CMA1, COL1A1, COL1A2, CRHR1, CTNNB1, CXCL12, DAB2IP, DCN, DRD1, EGF, EGFR, EGR1, ELANE, ENG, ENPEP, EP300, F2R, F2RL1, FAP, FBXW7, FFAR2, FGA, FGF10, FGF2, FGFR1, FGFR2, FLNA, FN1, FOS, FOXA1, FOXO1, FOXO3, FSTL1, GADD45B, GAS6, GATA2, GATA3, GCK, GDF2, GDF5, GHRHR, GHSR, GPLD1, GRB2, GREM1, GREM2, GSTM2, HDAC4, HGF, HIF1A, HLA-DQB1, HMGB1, HSP90AB1, HTR2B, IFNG, IGFALS, IGSF1, IL10, IL13, IL4, IL6R, ILK, INHBC, INPP5K, ITGAV, JAK2, JAK3, KLF4, LEF1, LGALS3, LGALS9, LILRB1, LRP6, LRRC23, LYN, MAPK14, MAS1, MDM2, MED1, MEF2C, MMP13, MMP14, MSTN, MT3, MTOR, MYC, NF1, NFE2L2, NFKB1, NOD2, NOG, NOTCH1, NPY2R, NR1D1, NR1H2, NR1H4, NRIP1, NRP1, NTRK1, NTRK3, P2RX7, PAK1, PARK7, PARP1, PAX2, PDGFB, PDGFRB, PDPK1, PF4, PIK3CA, PIK3CG, PINK1, PITX3, PLA2G6, PLG, PLIN5, PLTP, PML, POU1F1, PPARA, PPP3CA, PRKACA, PRKCA, PRKCD, PRKCE, PRKCQ, PRKCZ, PRKN, PROX1, PSEN1, PTEN, PTGS2, PTK2, PTK2B, PTPN1, PTPN11, PTPN2, PTPN6, PYCARD, RAC1, RACK1, RAF1, RARA, RBPJ, RELA, RXRA, SFRP1, SFRP2, SHH, SIRT1, SLC9A1, SMAD2, SMAD3, SMAD4, SMAD7, SNCA, SOSTDC1, SOX8, SOX9, SRC, STAT1, STAT5A, STAT5B, SYK, TEK, TGFB3, TGFBR1, TGFBR2, TGFBR3, THBS1, TLR4, TNFSF11, TP53, TWIST1, UBC, UCN, VEGFB, VEGFC, VTN, WNT3A, WNT4, WNT5A, XBP1, YWHAE, ZC3H12A, ZFP36L1
